Source: Rummagene, which extracts columns of genes from supplementary tables. Genes are given as human symbols even where the study used another organism, and not in the table's order.

Genes (10): BUB1B CENPF NDC80 TTK BUB1 CENPE KIF23 KIF11 CDK1 NUF2
Column: fimmu-15-1327166.nxml-Table_1-Gene

Genes (8): BUB1B BUB1 TTK CDK1 CENPF NDC80 NUF2 GAPDH
Column: Table_1.docx-0-Gene_Name

Genes (10): RBM20 GRIA4 GRIP2 FBN2 EEFSEC TECTA GRIA2 GRM4 WDR31 RYR2
Column: Table_3.docx-0-Gene

Paper: PMC10875100
